Paper: PMC4148091
Source: Rummagene, which extracts columns of genes from supplementary tables. Genes are given as human symbols even where the study used another organism, and not in the table's order.

Column: oncotarget-05-4683-s001.xls-Table-1-Gene_Symbol
Caption: a radiosensitivity gene signature, which includes 31 genes derived by integrating four different microarray experiments(**Supplementary Table S1**)
Genes (31): ACTN1, ANXA2, ANXA5, ARHGDIB, CAPNS1, CBR1, CCND1, CD63, CORO1A, CXCR4, DAG1, EMP2, HCLS1, HTRA1, IRAG2, ITGB5, LAPTM5, MYB, PFN2, PIR, PKM, PTMS, PTPRC, PTPRCAP, PYGB, RAB13, RALB, SCRN1, SQSTM1, TWF1, WAS
